Paper: PMC4820909
Gene lists read by software from the paper's tables and supplementary files (Rummagene). Names were converted to human gene symbols, whatever the organism studied; row order is not kept.

Column: 12014_2016_9109_MOESM1_ESM.xlsx-Sheet1-Unnamed_1
Genes (54): FGA, CAMK2A, CHL1, IL34, PYGM, LDHB, ADAM9, GPT, CXCL10, CD55, LDHA, FAP, SPINT1, IBSP, PLA2G2A, GPI, RPS7, TTN, GDF11, WFIKKN1, UNC5C, PRKACA, WIF1, MB, TNNT3, CKM, FLNC, FGG, MYL1, MMP9, GSN, PSPN, CNTN5, OMD, HSPA1A, ACY1, RELT, RET, CA3, CKB, MDH1, THBS4, SET, ALDOA, NOTCH3, SAA1, SERPIND1, JAG1, FABP3, CDH5, MAPK12, CYCS, PSMA2, MYOM3
